Paper: PMC6680210
Source: Rummagene, which extracts columns of genes from supplementary tables. Genes are given as human symbols even where the study used another organism, and not in the table's order.

Column: PATH-236-201-s008.xlsx-Case1-gene
Caption: TableS2. List of somatic variants detected in Haloplex deep sequencing  Click here for additional data file
Genes (57): A4GALT, ABCB5, ADARB1, AGBL4, ARID1A, B4GALNT3, BOD1L1, CDX1, COL6A6, CTNNB1, DMAC2, DST, ELOC, ESR1, FASTKD4, FBN2, FSTL5, GALNT17, GHDC, GPR139, GPR148, HMBS, ITSN1, KCNA4, KCTD13, LMBR1L, LRIT2, MCM2, MGME1, MYH13, NCOA2, NFATC2, NID1, OPRL1, OR10C1, PHF1, PIK3CA, PLPP5, PPIP5K1, PSMA6, PTPRH, RAB10, ROR2, SFXN3, SLC25A12, SLC36A1, SLC61A1, SLC6A5, SPEG, STAMBP, TADA2A, TNS3, TRIM7, TRPM2, TSHZ3, VPS39, ZNF10

Column: PATH-236-201-s008.xlsx-Case2-gene
Caption: TableS2. List of somatic variants detected in Haloplex deep sequencing  Click here for additional data file
Genes (38): ADGRG7, AKAP13, AMPD2, ARR3, CARD14, CEMIP, COL5A1, DOCK4, DRP2, EXTL3, GABRA1, GCC2, GFOD1, GPR174, GTF2IRD1, GYG1, H4C1, HCAR1, HIVEP1, KLHL8, KTN1, MTA1, MXRA5, NBPF1, NECTIN3, NLRP9, OR10AG1, PCDHB9, PSMD10, RAD51AP1, RIC3, SLIT2, TMEM31, UTRN, VPS45, ZBTB20, ZNF676, ZNF688

Column: PATH-236-201-s008.xlsx-Case3-gene
Caption: TableS2. List of somatic variants detected in Haloplex deep sequencing  Click here for additional data file
Genes (42): ADRB1, AGPAT5, ARID1A, CBLL2, CCNA1, CFAP47, CTNNB1, ELK4, FGFR2, FXR1, GFAP, GPRASP3, H3C10, HCN4, HELLS, HMGCS1, IGFBP3, KCNJ1, KDM5C, LTBP2, MBD5, MECOM, MYO6, MYOCD, NBEA, NUP88, OTOG, PACSIN2, PAQR8, PHACTR1, PIK3CA, RAB17, RP1L1, RPL31, SEC14L3, SEC16B, SEZ6L, SORCS1, SYNDIG1L, THBS1, THSD4, XIRP2

Column: PATH-236-201-s008.xlsx-Case4-gene
Caption: TableS2. List of somatic variants detected in Haloplex deep sequencing  Click here for additional data file
Genes (54): ACADL, ADCY9, ADORA2A, ARHGAP4, ATXN3, CDC42, CDON, COL18A1, CRY2, CSMD3, DNAJC13, FAM47C, FAM9A, FAT1, FBN2, GBF1, GBP1, GPBP1L1, HCFC1, HENMT1, HS3ST2, KCNJ16, KCNV2, LRP1, LRSAM1, MGAT3, MYBPC1, MYOF, OOEP, OR4A15, OR8U8, PAX2, PIBF1, PTBP1, PTPRU, PYGB, RAB31, RNF207, RREB1, SACS, SETD1A, SHMT1, SLC9A3, SLIT3, SULF2, TMEM183A, TMEM94, TPR, TTLL4, UBTF, UTP20, VPS8, VWF, WDR44

Column: PATH-236-201-s008.xlsx-Case5-gene
Caption: TableS2. List of somatic variants detected in Haloplex deep sequencing  Click here for additional data file
Genes (9): CPEB1, CSMD3, KCNE3, KIF2C, OCSTAMP, PDZRN4, SLC17A9, SPTBN1, TG

Column: PATH-236-201-s008.xlsx-Case7-gene
Caption: TableS2. List of somatic variants detected in Haloplex deep sequencing  Click here for additional data file
Genes (44): ACTN4, ACTRT1, AP4E1, ARSL, CNTLN, CNTNAP2, CYLC1, CYP39A1, DACH2, DEPDC1, DNER, GRK4, GRWD1, GTPBP4, HSPB7, IFNA13, ITGAD, KRT9, LRP2, MARK3, MYOM2, NFKBIZ, NLRP1, NUP160, OR5D14, PCDH19, PLXNA1, PNPLA7, POLE, RRM1, RSPO2, SCUBE1, SF3A1, SHROOM2, STAG3, SUCO, TANC2, TENM1, TRAM2, TUBA4A, VN1R2, ZNF257, ZNF418, ZNF804A

Column: PATH-236-201-s008.xlsx-Case6-gene
Caption: TableS2. List of somatic variants detected in Haloplex deep sequencing  Click here for additional data file
Genes (32): ALOXE3, ARID1A, BMP7, CACNA1E, CD27, DMBT1, DMD, F8, FAM135B, FLG2, GART, HERC4, KCNA5, KRT82, MLNR, MRPL37, OR1N2, PARP11, PCDHA3, PHF21A, PPFIBP1, ROCK1, SLC10A2, SMAD2, SOD1, SPAG17, TEKT2, TESK2, TRPV5, URB2, ZNF429, ZNF776

Column: PATH-236-201-s008.xlsx-Indels-gene
Caption: TableS2. List of somatic variants detected in Haloplex deep sequencing  Click here for additional data file
Genes (6): ARID1A, AXIN2, CDH10, DOCK11, KLHL32, NLRP10

Column: PATH-236-201-s007.xlsx-manifest_targets-SFXN3
Caption: TableS1. Haloplex deep sequencing specimen manifest and coverage detail  Click here for additional data file
Genes (635): A4GALT, A4GNT, ABCA13, ABCB4, ABCB5, ABHD14A, ABTB3, ACADL, ACOD1, ACTN4, ACTRT1, ADARB1, ADCY5, ADCY9, ADGRG7, ADGRV1, ADORA2A, ADRB1, AGBL4, AGMO, AGPAT5, AHNAK, AKAP13, ALG1, ALOXE3, AMPD2, ANKRD13D, ANKRD30B, ANKRD33, AP2B1, AP4E1, APBB1, AQP7, ARG1, ARHGAP15, ARHGAP29, ARHGAP4, ARHGAP5, ARHGAP9, ARID1A, ARL11, ARMC9, ARR3, ARSL, ASB17, ASCC3, ASIC2, ATP2B3, ATP6V1E2, ATP9B, ATXN3, AXIN2, B3GAT3, B4GALNT3, BAD, BARD1, BCAS1, BCOR, BLMH, BMP7, BOD1L1, BSCL2, BTNL3, C1QBP, C1QL1, C2, C9orf43, CACNA1E, CARD14, CAST, CBLB, CBLL1, CBLL2, CCDC190, CCKAR, CCNA1, CCR3, CCT2, CD27, CD5L, CDC20B, CDC42, CDC42BPG, CDH10, CDH12, CDH13, CDON, CDX1, CELF3, CEMIP, CENPC, CEP350, CES5A, CFAP184, CFAP47, CFAP92, CFTR, CHST1, CLASP2, CLSTN1, CMYA5, CNBD1, CNGB1, CNKSR2, CNOT12, CNTLN, CNTNAP2, COBLL1, COG1, COL12A1, COL18A1, COL19A1, COL21A1, COL4A3, COL5A1, COL6A6, COPS6, CPA6, CPEB1, CREB3, CRY2, CSMD3, CTNNB1, CYLC1, CYP1A1, CYP39A1, DACH2, DCAF13, DCLK1, DDI2, DDX5, DENND2D, DEPDC1, DGKB, DGLUCY, DISP3, DMAC2, DMBT1, DMD, DMGDH, DNAAF1, DNAH2, DNAH8, DNAI7, DNAJB6, DNAJC13, DNAJC30, DNER, DNMT3L, DOCK11, DOCK4, DOCK5, DRP2, DSPP, DST, DYNC1H1, E2F2, EFCAB5, EIF2AK4, ELK4, ELOC, ENG, ENTHD1, ENTPD4, EPHA5, ERI2, ERICH6, ESR1, EVC2, EXTL3, F8, FAM114A2, FAM135A, FAM135B, FAM234B, FAM47C, FAM9A, FANCI, FASTKD4, FAT1, FAT4, FBN2, FBXL16, FBXO43, FCRL3, FGFR2, FLG2, FMNL3, FOXK2, FRG1, FRG2C, FRMD4A, FRMD4B, FSIP2, FSTL5, FXR1, GABBR1, GABRA1, GALC, GALNT17, GALNT5, GANC, GAREM1, GART, GBF1, GBP1, GCC2, GDPD2, GET3, GFAP, GFOD1, GHDC, GMFG, GPA33, GPATCH2, GPBP1L1, GPR107, GPR139, GPR148, GPR174, GPRASP3, GRB14, GRK4, GRM8, GRWD1, GTF2IRD1, GTPBP4, GYG1, H3C10, H4C1, HACE1, HCAR1, HCFC1, HCN4, HDAC10, HDHD2, HELLS, HENMT1, HERC4, HFM1, HIVEP1, HMBS, HMGCS1, HMGXB3, HNF4A, HS3ST2, HSD17B10, HSF2BP, HSPB7, HYDIN, IFNA13, IGFBP3, IL20RA, IL23R, IMMP2L, IRX4, IRX6, ITGAD, ITLN2, ITSN1, JAML, JCAD, KCNA4, KCNA5, KCNAB1, KCNE3, KCNH5, KCNIP4, KCNJ1, KCNJ12, KCNJ16, KCNV2, KCTD13, KDM5C, KIAA0513, KIAA1217, KIF20B, KIF2C, KIFC3, KIR2DL1, KIR2DL4, KIR3DL1, KIR3DL3, KLF6, KLHL32, KLHL8, KMT5B, KRT27, KRT82, KRT9, KRTAP13-4, KRTAP4-12, KRTAP9-1, KTN1, L1TD1, LARS1, LEPR, LIMCH1, LIPA, LMBR1L, LOC102724197, LRIT2, LRP1, LRP1B, LRP2, LRRC59, LRRC7, LRRCC1, LRRK1, LRSAM1, LTBP2, LYPD2, M1AP, MAGI2, MAN2A1, MAPK8, MARK3, MBD5, MCM2, MDC1, MECOM, MGAT3, MGME1, MIPEP, MLNR, MLPH, MPHOSPH9, MPPED1, MRPL23, MRPL37, MRPS33, MSN, MTA1, MUC17, MUC3B, MUC4, MUC5B, MXRA5, MYBBP1A, MYBPC1, MYH13, MYH7B, MYH8, MYO6, MYOCD, MYOF, MYOG, MYOM2, NALF1, NAXE, NBEA, NBEAL1, NBPF1, NBPF12, NBPF8, NCOA2, NEB, NECTIN3, NETO1, NFATC2, NFKBIZ, NID1, NLRP1, NLRP10, NLRP3, NLRP9, NOX5, NRG1, NRXN3, NUP160, NUP88, OCSTAMP, OOEP, OPRL1, OR10AG1, OR10C1, OR10G8, OR10X1, OR1N2, OR2G6, OR4A15, OR4C3, OR4N2, OR51E2, OR5AC2, OR5D14, OR6N2, OR8B2, OR8U8, OR9G9, OR9Q1, OSBPL10, OTOF, OTOG, P4HA3, PACSIN2, PAFAH2, PAG1, PAQR8, PARP11, PARP4, PARP9, PAX2, PC, PCBP1, PCDH19, PCDHA2, PCDHA3, PCDHB9, PCF11, PCGF1, PCGF3, PCLO, PCSK7, PDZRN4, PFAS, PFN1, PHACTR1, PHF1, PHF21A, PHLPP2, PIBF1, PIK3CA, PITRM1, PLAAT1, PLEKHG2, PLPP5, PLXNA1, PNPLA7, PODNL1, POLE, PPFIBP1, PPIP5K1, PRB1, PROM1, PROZ, PRR14L, PRX, PSMA6, PSMD10, PSME3, PTBP1, PTCHD3, PTK2, PTPRH, PTPRU, PYGB, RAB10, RAB17, RAB31, RAD51AP1, RASGRF2, RB1CC1, RBM23, RESF1, REST, RET, RFPL2, RFX3, RGS20, RIC3, RIPOR3, RNF111, RNF207, RNF26, ROCK1, ROR2, RP1L1, RPL31, RREB1, RRM1, RSPH3, RSPO2, RTF1, RXRA, RYR1, RYR2, SACS, SCFD1, SCNN1D, SCUBE1, SDHC, SEC14L3, SEC16B, SEC24A, SEC24D, SELE, SEMA4G, SETBP1, SETD1A, SEZ6L, SF3A1, SH3BGRL3, SH3PXD2B, SHF, SHFL, SHMT1, SHROOM2, SIDT2, SIGLEC10, SIGLEC12, SIGLEC14, SLAIN2, SLC10A2, SLC15A3, SLC15A4, SLC17A6, SLC17A9, SLC22A10, SLC25A12, SLC25A26, SLC35F2, SLC36A1, SLC5A4, SLC61A1, SLC6A5, SLC9A3, SLIT2, SLIT3, SLX4, SMAD2, SNAP47, SOAT1, SOD1, SORCS1, SPAG17, SPATC1, SPEF2, SPEG, SPTBN1, SQOR, SREBF2, SRGAP1, STAG3, STAMBP, STARD5, STK3, STOX1, STRA8, SUCO, SULF2, SUN1, SUSD3, SVEP1, SVOPL, SWT1, SYDE1, SYNDIG1L, SYNE1, SYNJ1, TADA2A, TANC2, TDP2, TEKT2, TEKT4, TENM1, TESK2, TG, TGM2, TGM4, THBS1, THSD4, TM4SF20, TMEM183A, TMEM31, TMEM94, TNS3, TNXB, TONSL, TPR, TPRX1, TRAM2, TRDN, TRIM7, TRPM2, TRPV5, TSC2, TSEN2, TSHZ3, TSPEAR, TTC7A, TTLL10, TTLL4, TUBA4A, TUBGCP4, TYW5, UAP1L1, UBR4, UBR5, UBTF, ULBP1, ULK4, UQCC1, URB2, USP18, USP33, USP36, USP38, UTP20, UTRN, VCAN, VN1R2, VPS18, VPS39, VPS45, VPS53, VPS8, VPS9D1, VWF, WDR44, WDR49, WNT2B, XIRP2, ZBTB20, ZC3H3, ZDHHC3, ZNF10, ZNF155, ZNF257, ZNF274, ZNF280D, ZNF418, ZNF429, ZNF471, ZNF500, ZNF512B, ZNF534, ZNF544, ZNF638, ZNF676, ZNF688, ZNF776, ZNF804A, ZNF99, ZRANB3
